Paper: PMC6536549
Source: Rummagene, which extracts columns of genes from supplementary tables. Genes are given as human symbols even where the study used another organism, and not in the table's order.

Column: 41467_2019_10065_MOESM5_ESM.xlsx-Supp_Fig_5-Unnamed_0
Caption: results of this study have been deposited in GEO with the primary accession codes [GSE**1**]  Source Data
Genes (5): CD163, CD274, CD36, CD86, MRC1

Column: 41467_2019_10065_MOESM4_ESM.xlsx-causal_networks_up_down_genes_x-Master_Regulator
Caption: pathways were identified that significantly distinguished restrictive and permissive cells including NUPR1, FOXM1, and CSF**2**  Supplementary Data 2
Genes (238): ABI1, ACTB, ACVRL1, AHI1, APLN, AREG, ARID5B, ASAP1, ASGR2, ASS1, ASXL1, ASXL2, ATP1A1, ATP2B4, BACH2, BCAS2, BCKDHA, BNIP3L, BRD4, CCND1, CCNE1, CD38, CDK14, CDKN2A, CELF2, CHCHD4, CIP2A, CKS1B, CKS2, CNOT7, COP1, COPS4, CPE, CREM, CRHR1, CRHR2, CSF2RA, CSNK1E, CTSG, CUL7, CXCL12, DHODH, DIRAS3, DOCK3, DOK1, DYRK1A, E2F1, E2F2, E2F6, EIF3A, EIF3E, EP400, ERBB2, F11, F7, FADS2, FBH1, FBLN2, FBXO4, FGF3, FGFR1, FKBP4, FOXM1, FOXO1, FZR1, GABPB1, GATA1, GDF15, GHR, GLDN, GNA13, GNL2, GP9, GPER1, GRM4, H2AX, HELLS, HGF, HGFAC, HPN, HRAS, HSPG2, HYAL1, IFITM1, IL17RC, INIP, INTS3, IRS1, ITGAV, ITGB5, ITPRID2, JUND, KDM3A, KDM5A, KDM5B, KLF3, KLF5, KLF8, KLHL40, KMT2D, KNDC1, LCOR, LIN28A, LIN9, LMNB1, LMX1A, LMX1B, LOX, LPXN, LRAT, MAP3K11, MAPK1, MBD4, MDK, MECP2, MED1, MED28, MGP, MITF, MKKS, MLXIPL, MMP1, MMS22L, MPG, MTPN, MUS81, MYBL2, MYH11, NCOA1, NCOA3, NDUFA13, NEK8, NOC3L, NR2C1, NRCAM, NREP, NRG4, NTRK2, NUPR1, PA2G4, PAXIP1, PCYT1A, PDCL, PDGFC, PGR, PIAS1, PIM2, PLSCR3, PML, PNRC1, POLH, PPBP, PPEF2, PRKACA, PSAP, PTGER2, PTPN18, PTPN3, PTPRR, PTPRZ1, PTS, QKI, RABL6, RAD21, RAD50, RARA, RASA4, RB1, RBCK1, RBL1, RBX1, REL, RGS6, RNF2, RORC, RPL23A, RSL1D1, RUNX2, RUNX3, S1PR5, SEMA4A, SKAP1, SKP1, SMAD5, SMARCA4, SMC3, SMOC2, SMYD2, SNCAIP, SP100, SPI1, SPP1, SPTAN1, SRSF1, SRSF2, SRSF6, SRY, SSBP2, STAM, STK11, STK16, STK17A, STRAP, STUB1, SULT2B1, SYVN1, TACC3, TADA3, TAL1, TASP1, TBX2, TERF2, TFAP4, TFDP2, THPO, TMEM175, TNFSF11, TNKS, TOR1A, TP53, TP53I3, TRA2B, TRAP1, TRERF1, TRG, TRIM29, TRIM33, TTK, UCHL1, UHRF2, ULBP1, VWC2, WNT7B, WWOX, YY1AP1, ZBTB33, ZMIZ1, ZNF346
